Gene lists read by software from the paper's tables and supplementary files (Rummagene). Names were converted to human gene symbols, whatever the organism studied; row order is not kept.

Genes (8): HMOX1, STING1, GOLGA2, DLK1, GAPDH, IRF3, NQO1, TBK1
Column: 12967_2026_8887_MOESM1_ESM.docx-1-Antibody

Paper: PMC13663276
